Paper: PMC4803116
Source: Rummagene, which extracts columns of genes from supplementary tables. Genes are given as human symbols even where the study used another organism, and not in the table's order.

Column: v1.xml-Table_3-Gene
Genes (7): BDNF, CNR1, DRD2, LEP, NR3C1, OXTR, POMC
